Gene lists read by software from the paper's tables and supplementary files (Rummagene). Names were converted to human gene symbols, whatever the organism studied; row order is not kept.

Genes (1633): SLC14A1, MAP2K3, ESR1, LSP1, SORL1, EIF5A2, RBL2, PIP4K2A, STIL, RALB, EPO, ELN, CCNB1, PTCH2, SMAD2, IFNA2, RANBP17, CDK5, DNMT3B, BUB1B, TGS1, TET2, NTRK1, LRP1B, BAG6, ULK1, WT1, CHD1, NCOA4, PCSK7, NLRP1, ADAM18, PXN, MEF2A, CASP10, VEGFD, CAMKK2, SCARA5, ADK, TAL2, ZBTB16, SEPTIN5, CCNT1, COQ8B, UHMK1, AAK1, NFKB1, INSRR, CYP1B1, TSSK2, CHRNA3, HOXA11, BUB1, ZNF331, HIF1A, HSF1, GLG1, GPR183, COX6C, GCK, HSPA1B, NUTM1, TGFB2, CAMK2D, NEK8, NKX2-1, TFG, GNRH1, MAPKBP1, ASH2L, TRPM6, SBDS, TTBK2, AXIN1, MYH9, CHL1, PRKCD, EDN1, DGKB, SSU72, STK38, F12, PMS2, GSK3B, ASPSCR1, PDK1, NR2F1, PTPN22, NKD2, PI4KA, SRPK1, HRAS, FNBP1, ABCC4, ACVR2B, TPO, TIE1, BCL10, EIF4A2, ATP10A, PIK3R4, SYK, FFAR2, CCL4, SPTAN1, TNFRSF1A, KDM6A, CCNE1, DLC1, ULK2, SLC45A3, KDSR, OXSR1, EIF3A, PAXIP1, FBXO43, NEK2, FLNB, HOXA9, TUSC2, HAPLN1, TNF, FOXO3, BCL2L2, WRN, ALDH7A1, CASP7, EML4, OMD, TLX3, RIOK3, KLF6, LDLR, NFATC1, BBC3, BCL7A, TAF1L, HOXC11, PIM1, HMMR, SEPTIN9, MAF, PTPRC, SOS1, NCAM1, FANCE, GSK3A, ADAMTSL3, CTBP2, REL, CLK2, SSX2, IDH1, TIAM1, MAPK10, DSTYK, NUP214, CDH1, ITGB1, DNMT1, TRIM67, ARFGEF1, NF1, IL6ST, ADGRG4, OBSCN, ELK1, MTCP1, MAPKAPK2, WNK2, SMC2, AXIN2, MN1, CRP, AKT1, TLR9, CNTN1, TPPP, PDZRN4, RAD51B, RFC4, EDNRB, ZNF668, TNKS2, CTSL, ERN2, OSR1, FRS2, MGA, BAG4, MAP3K4, PTPN1, IL2RA, STRN4, FANCF, TP73, LRRC2, PIK3C2G, CD79B, NUP210, BICRA, CSNK2A1, POU5F1, PNMT, TFRC, BAX, ADAM29, SERPINA12, INPP4B, ILK, TESK1, LDHA, ITGA7, FANCC, HOXD10, LRRK1, TWF2, IFNG, CASP9, PRKD1, ZFP69B, CAMK2G, PRAME, NSD1, PARP9, CXCR4, SMAD7, TLX1, RUNX1, PSIP1, ERCC2, FGF19, LRRK2, MMP2, NCOA1, FRAT1, EPHA5, CDKN2A, SLC22A15, CTDSPL, UBE2O, YWHAQ, CDKN2C, CYLD, CSNK1A1, EIF4E, CLPTM1, CDK13, NIPBL, ADAMTS19, PORCN, DIP2C, KAT7, WNK1, SULF1, TBX22, PLCB2, LCK, ULK3, NONO, CNBP, CD44, NCAPD3, MED13L, JAG1, STK24, CSNK2A2, GLYATL2, RIPK4, TTK, OLIG2, SIK1, TSC2, KNL1, PIK3CD, TEX14, BCKDK, TAOK1, LMTK3, GRIK1, RPS6KA1, NEK6, PDGFRA, CDK16, KTN1, CTNNB1, JAK3, BTG1, RARA, SP110, NUAK2, HECW1, CAMKV, RCBTB2, BMP4, NEK4, MMP1, WAS, PRKD2, TTBK1, BRCA2, RIPK3, STK33, NUP98, CDK14, PKHD1, TNFRSF10B, ITGAV, TNFRSF4, TPR, EPHA10, DRD2, CDH11, CYP24A1, LRGUK, BLK, MUTYH, MITF, SOST, MAPK13, MAML2, YES1, DYRK4, CDC42BPA, RPS6KB2, CSPG4, CHIC2, MYO18B, DLL1, RPL22, GRB7, SUFU, PKN3, ATIC, TNFRSF1B, MAP4K3, ARHGEF10, NUP133, VCPIP1, MDM2, TAB2, RIF1, TCERG1L, CDK18, GATA1, BIRC2, CYFIP1, LCP1, MST1R, FN1, TRIB1, TAB1, AURKC, ANGPTL4, GPR141, CCND1, HDAC8, STYK1, AKAP4, PDIK1L, DVL1, NCKIPSD, PLAT, FCRL4, USP6, BLM, ADAMTS20, ABCC3, MAPKAPK3, HMGA1, RIOK1, PIP5K1B, FLT4, NPAP1, FOXP1, RHOA, HIPK3, ARHGEF7, PRKCQ, TOX, HSPA1A, HERC2, CNTN5, PAX7, AMER1, ACSL6, CHEK1, CDH2, IKBKB, EP300, STARD3, NR3C1, ERBB4, NUAK1, FANCM, LNX2, ADAM32, EEF2K, PDGFB, P4HB, ATP11A, HCK, SBK2, TXK, SMURF2, CDH3, IRAK3, CHRNB4, MARK1, KAT6B, ADAM17, BCL2A1, ROR1, PBX1, ARHGAP26, NEK9, DBN1, ARAF, TEK, ITGB8, FBXW7, ELAVL1, PEX5L, NEK11, CDK4, CSNK1E, VPS13B, GAS7, GSDME, DCLK3, PPP3CA, EPHA3, CDK20, RPS6KB1, CPNE5, GRIN2A, FGFR1, RHPN2, PHF3, FLI1, DICER1, MYLK, RABEP1, MAP2K4, TNFRSF9, GRIN2B, TRPM7, COPS5, CSF3R, DAPK3, ATRX, NLK, ACVR1, FANCD2, MPL, CDX2, RALA, EWSR1, CARD14, ITPR2, ASTN1, TLK2, DDX6, PLD1, TESK2, EXT1, ROBO2, MAP2K7, NOVA1, PDGFA, ARHGEF12, SOX10, CDKL5, IL2, SIK3, ADAM12, MAPK8IP2, HDAC4, ADAM22, ABL2, CYP3A4, MLH1, PAX3, ELF4, RICTOR, PRKACB, EPHA8, MAK, GOPC, NACA, SRSF3, NEK5, KLK3, CDKN2D, IL1RN, GRK5, PIK3C2B, EIF4EBP1, GRK4, PTPN11, PCDH15, APC, WHR1, RPS6KA3, YAP1, SP140, MAPK15, SIRAL2, CAMK1, PIK3C2A, ADAM28, CDK12, PHKG2, FLT1, TG, RELA, IGH, MAP3K8, FAS, PLAG1, HOXA13, MAP3K6, SRF, SRC, ITPR1, JAG2, TLR3, FGFR4, MAPK9, TCF3, FADD, IGK, RARB, SCYL2, INSR, MKRN3, GRIA3, KRAS, PDCD11, BRD2, SKP2, NOTCH1, MUC1, SCYL1, CTLA4, PKDCC, TBK1, RAG1, SLCO4A1, PIK3CB, MRTFA, FBLN5, BCL2L11, GLI1, TET1, NR1H2, CCR4, NRBP2, ATP13A5, FMN2, ADCK2, FANCI, TCF21, BMPR2, CYP19A1, BMPR1A, MRE11, PKMYT1, KIT, MLLT10, NF2, MYH1, ITIH6, AURKA, BLNK, CDK8, CNTN6, SLC6A8, LYN, HMGA2, ETV5, ORMDL3, TGFBR2, RECQL4, TPH1, TNFAIP3, SOCS3, NCOA3, HLF, MUSK, UNC79, CREBBP, ROCK1, CHRNA5, BCL6, CDKL3, WNK4, BRCC3, HNRNPA2B1, ATF1, ADGRB1, LEMD1, PTK7, CRYBG1, STKLD1, MKNK1, PTK2, ARHGDIB, EPHB1, TLE1, PRKG2, FKBP1A, MAP2K1, NSD3, AMHR2, MIEN1, ADARB2, CLK1, MYD88, FOXO4, LPP, CATSPERB, PCP4L1, RIPK1, HNRNPH1, RGL1, EIF5A, SRMS, ZAP70, HEPH, YWHAH, IL1A, IL17RD, DYRK1B, FANCG, MAFB, MAP4K2, CLK4, RNF213, MAP4K4, ZMYM2, CAMK1D, HSP90AB1, CHEK2, APAF1, EPHB4, DYRK1A, CHUK, CSMD3, SEPTIN3, RBM15, MELK, PSENEN, DUSP6, TMEM74, PI4K2A, CDKL2, GRK6, CARD10, MMP9, TRIM33, STK11, CD79A, N4BP2, MAML1, RPS6KC1, TOP1, EPS15, WLS, MAP2K6, MAP3K5, CCR1, TSSK4, HRK, GCNT2, TPM3, NOS3, DYRK2, CTNNA2, FSTL3, CSNK1G3, SPRY2, LTO1, FANCA, MET, CARD9, MAP3K1, PGAP3, TP63, MEN1, TNFSF11, CPAMD8, ERBB2, PPP3CB, LMO1, RIOK2, TRADD, AURKB, MAP3K12, JAK1, MYO3A, PXK, PSMA4, HNF1B, FASTK, CXCL9, PIK3CA, CREB1, NLRP3, MKNK2, DBF4, DOCK3, DMPK, MTUS2, BTK, ATR, ACKR3, CXCL12, PRKCG, DDX1, CBL, KDM5A, KSR1, HIPK2, GRB2, ALS2, SOX11, VEGFC, SCYL3, JUN, RUNX2, FYN, PRDM16, AKAP6, DACH1, PTPRT, TTN, RANBP9, MMP8, BTRC, EIF2AK1, MAST2, AMZ2, RASA3, FGFR2, AKT2, CARD11, MAPK12, MAMDC4, STK17A, MAP3K13, HNF1A, NFIA, DGKG, RALGDS, POU2AF1, SSX4, TAOK3, PHIP, CDK15, STK40, FASLG, STAT1, EPHB6, MASTL, EPHA1, PRKACG, RAD51, TNNI3K, EHBP1, BGLAP, STAC2, CDC7, ACACA, STK35, PINK1, JUNB, PLK3, BRCA1, CILK1, TRRAP, ROR2, STRADA, STAG3, PIP5KL1, SUZ12, CTSS, ITGB6, BCAR1, P2RX7, TNFRSF12A, SLC22A3, ATP8B1, CDK19, NUDT11, APBB1IP, KPNA5, VAV1, CDK9, IRS2, TNFRSF13B, CBFA2T3, DPYD, PATZ1, SIRT1, MAST1, AKT3, BRF2, ERCC4, STAT5B, TIMP3, RAP1GDS1, TPM4, GUCY2D, TRIB3, WBP4, HSP90AA1, SCRIB, SGK2, RALBP1, PRP4K, EPHA6, GHR, STK4, NFKBIA, PLCG2, PRKCA, FH, AR, LAMP1, RET, EIF2S1, NTRK2, TNRC6B, GOLGA5, TRIO, MAP2K5, MSH3, MTOR, ROBO1, OMG, CAMK2A, ERLIN2, STK36, CDC42, GAK, PKN1, MYCN, EGFR, PRKCZ, ITGB4, TRAF2, LASP1, PRKAR1A, DCLK1, PTPRU, PIK3CG, TRA, VRK2, TLN1, SPEG, TWF1, STAT3, LIF, DFFB, TCL1A, ALPK2, PIK3C3, MAST3, CSNK1G2, DHFR, CCL5, DCLK2, MAPK14, CSK, CSF1R, SLK, MFSD2A, STK32A, GMPS, SRPK3, AXL, TAF15, CDC73, THBS3, MAST4, FZD1, CDKL1, PDGFRB, PSEN1, BNIP3, NGFR, ESR2, CYB5R4, HDLBP, CLTC, AIFM3, BIRC3, CRKL, JAZF1, CCR5, ARID1A, AFF1, TFDP1, F8, MAP3K2, MCF2, ALPK1, IKZF3, MNX1, PMS1, NPRL2, NIN, ZNF384, TRIM37, ITGA5, DIABLO, GLI2, MCM4, NEK1, CSPP1, CCNA2, GADD45A, PRKAA2, POU5F1B, TRIM36, KSR2, ICAM1, URB2, LTK, TLK1, ERC1, TNFSF10, BMF, WEE1, PRKG1, ALPK3, CLK3, CYSLTR2, PRKAA1, BCL11A, AKAP9, EPHB2, LMO2, GUCY2C, PI4KB, CD160, MLF1, TOX3, MAPK4, PAK3, MLLT11, JAK2, IDH2, BCL2L1, MSMB, LRP6, CDKN2B, UBE3B, FGF1, KAT6A, BRSK2, SDHD, MMP20, PIKFYVE, CHD8, DDR2, CDC5L, XPA, EGF, CAMK1G, ACVR2A, TP53, CDK1, PRKX, BMPR1B, TENM1, TRD, MYLK2, GRK7, HSPB8, SRPK2, TRAF6, CFI, SGK3, RPS6, SIK2, MAPK1, MATK, PRKAR1B, PRKCB, PICALM, BIRC5, CXCR2, ETV1, PRKACA, MLKL, TRIB2, TYRO3, CDKN1B, RRM2, PTK6, PAK4, SHISAL2A, FASN, CEBPA, EEF1D, TERT, BRAF, NOTCH4, PGR, PAK6, CAD, STAR, NBN, SP1, CASP3, DDB2, SDHC, PAK2, CYP27B1, STK32C, IL1RAP, PLK1, PLCG1, TNN, CYP17A1, AFDN, CLP1, IKZF1, CERT1, MAX, SDHB, AIFM1, SNRK, CXCR1, SMG1, TSSK6, MAP2K2, TUFT1, LTBR, JARID2, CSF2, THRSP, UBR5, MYH11, HOXD11, CDK7, XPO5, RGL3, LGR5, EIF2B5, MTMR11, PAK1, CBFB, BRSK1, EDNRA, KIAA1549, CARS1, CDC42BPG, NRAS, TRIM24, THRAP3, SNX19, COL1A1, CCNG1, MAPK7, ABL1, DDR1, ADCK5, BAD, TGFB1, MTCL1, GPR87, MSH5, PTPRD, FEV, VHL, EIF2AK2, MARK3, SCD, PARP1, ZFYVE9, TTL, CTTN, TSSK3, CAMK2B, SS18, XIAP, ULK4, TGFB3, CDC34, TP53BP1, IGL, ATM, RPGRIP1, EIF4G1, GNAQ, STAT6, SKIL, ERG, PDK4, SULF2, EIF3H, XPC, EIF2AK3, MAML3, ABI1, MAPK6, ERBB3, IRS1, FGFR3, MLLT3, IL21R, ATF2, ETV4, SPEN, FGF2, BOK, RB1, ABCA3, KMT2A, SMO, FGF4, SSX1, FBN2, ZNF217, ERCC5, ROCK2, MAP3K7, CCDC170, INHBA, MIF, COL3A1, IGFBP5, FER, PRKD3, MINK1, ETV6, PDCD1, UNC13C, AGAP2, IRAK2, OLFM4, HSP90B1, CCND2, ANAPC5, PRKDC, NPM1, IRAK4, RPN1, TLR7, SHC1, RAD21, VRK1, IL1B, GRAMD1B, HDAC3, PRCC, PIK3R2, CDK10, CDC25C, HDAC1, RGS22, TFPT, ZNF521, BID, CHD5, CCND3, PAFAH1B2, FHIT, TRIP13, INPP5D, CASP1, ZNF497, DST, KCTD14, HBD, RAC1, PRKCH, NUP153, TACC3, MYCL, SLC29A1, ANKK1, CCNA1, GLI3, STK10, RYK, MYB, LATS2, PDK3, CDK3, WNT1, SCD5, BIRC6, ITK, MYLK4, BCL3, RIPK2, ELL, PIP5K1A, MYH10, ECM1, SET, STK25, LAMA1, ASPH, CCDC6, MAPK11, PSKH1, BAP1, PHKG1, GRK3, LIMK1, HOXC13, PCNA, BRD3, RBPJ, SMAD3, MAP3K19, CXCL10, CRTC1, GLYAT, PPARGC1A, NPR1, TOP2A, IRAK1, ACVRL1, CSNK1A1L, TSSK1B, TNFRSF18, TFE3, TBX18, IL1R1, MAP4K1, PAK5, EPHA2, TMEM123, E2F1, TMPRSS2, HDAC6, EXT2, FLCN, RNF130, CDC25A, SHH, MARK2, PAPPA, TFEB, PPARD, NPR2, BMI1, SMAD4, MCL1, KALRN, PTGS2, TP53RK, BMP2K, MAP3K11, TNFRSF13C, TNFRSF8, SMARCB1, ERCC3, BRIP1, TCEA1, MYBL2, MSN, PRKCI, TOP2B, TAL1, STK38L, RIMS2, STK16, DDIT3, DFFA, PRKCE, FLNC, DAPK2, MAPKAPK5, SS18L1, SEPTIN6, RBBP8, PML, MLLT6, CREB3L2, PPP1R3A, STK3, ITGA10, EPHA4, PTK2B, MYC, WIF1, BCL9, ZNF423, PLK4, DAB1, MAP3K9, ADCK1, MAP3K14, LYL1, CACNB2, STAT5A, MECOM, NEK7, TGFBR1, CASK, ZMYND10, CDK11A, GOLPH3, PDPK1, TAOK2, RAB15, PPARG, ENHO, NEXMIF, ADGRB3, GUCY2F, PGGT1B, MAPK8, LMNA, CCN3, NGF, TRIP11, HDAC2, PI4K2B, PALB2, PLPP5, PPP3R1, RPS6KA2, B3GALT6, PIP4K2B, TLR4, LZTR1, SBK1, MERTK, PPM1E, NAV3, LMNB1, CDKN1A, IL3, TOPBP1, EIF4A1, TSC1, TRPM8, CSNK1G1, GATA2, HOXD13, RPTOR, EPHA7, DTX1, KMT2C, CD40, NOS2, IGF1R, DKK1, TRB, GRK2, GH1, TMEM200A, LRRC7, DNAH8, PSEN2, ADAMTS2, MSI2, TYK2, IRF4, NLRP6, FUS, CD40LG, NSD2, SMURF1, NPAT, NOTCH3, LRP2, BRD4, GUCY1A2, NRBP1, FGF20, PER1, PPARA, FLT3, JUND, CUBN, CEP43, SFPQ, CYP1A2, PNCK, GTSE1, FOS, FMO4, CASP6, PBK, REM1, MSH6, SLC60A1, H4C9, BCR, SIX4, HIPK4, PAWR, MAP3K3, RGL4, TNIK, CASP2, LIFR, TRIM28, DAXX, AKAP12, SMARCA4, CCDC50, SH3GL1, MAGEB16, ARNT, STK31, NEK3, SEMA5B, VDAC1, EIF4B, CAMK4, PAX8, RGL2, MAP4K5, MAP3K10, MOS, AFF4, NEK10, SOCS1, NYNRIN, NLRP10, RASA1, TRPS1, PIP5K1C, CHD9, RXRA, PMAIP1, NFKB2, IKBKG, CHN1, GAB1, CIT, ADAM10, RASGRF2, HASPIN, NOTCH2, TNK1, RPS6KA5, RHOH, KLK7, COL18A1, GPR119, MLLT1, ACACB, ALK, MYO3B, CACNA1F, CDK6, PASK, DYRK3, RAF1, FES, PLK2, IFNB1, SACS, CYP2B6, CLTCL1, CDK17, HSPB1, KCNH2, MSH2, NTRK3, MBIP, IKBKE, BCL11B, HIPK1, CDKL4, RPS6KL1, PLEKHA5, TNFRSF11B, STK39, PIM2, PTCH1, PIGU, TSHR, CASP8, RNASEL, PPP2CA, MAPK3, ERCC6, RHEB, CSF3, KDR, CSNK1D, MYLK3, DDX10, NCOA2, DLL4, PDK2, CDC42BPB, BMX, RASGRF1, CCL3, C1QTNF12, CCNB1IP1, ACVR1B, COQ8A, CAMKK1, GPC3, LIMK2, BCL2, NUDT10, EIF2AK4, WDHD1, WNK3, GPHN, PRRX1, FSCB, DAPK1, STK17B, CDK2, MPPED2, VRK3, BAK1, RPS6KA6, TMPO, ACVR1C, CTSV, SERPINB4, EPHB3, HIP1, STRADB, LMTK2, FOXE1, DEK, FANCB, PSKH2, PCM1, TNK2, LRP1, LMTK1, HORMAD1, VDR, ADAMTS18, OR2L13, FRK, PPP3R2, NR1H3, ISG15, PIM3, MYT1, CTBP1, RARG, TNFRSF17, ROS1, FANCL, COL14A1, TRIM42, NUMA1, NRK, MOK, PAX5, ARHGAP29, PPP3CC, WEE2, PTTG1, LETM2, IL1R2, RPS6KA4, GRK1, NEDD8, CLPTM1L, XPO4, SGK1, ERN1, HUNK, FCGR2B, LHFPL6, SEMA3B, TFR2, FLNA, HGF, GNAS, STK32B, ACOXL, BRDT, MALT1, SOX2, FOXO1, MCM3AP, SERPINB1, ING1, FURIN, CIC, RUNX1T1, HSPA4, FNTA, PTEN, FIP1L1, SETDB1, NEDD9, NR4A3, MARK4, PIP4K2C, LMNB2, PKN2, BIK, NTSR1, SPP1, TCF12, ADHFE1, ZNF608, CIITA, RBL1, PREX2, PXDN, RAPGEF2, ID1, CDK11B, MDM4, TEC, CASP4, PDE4DIP, AFF3, FGR, LATS1, RAD50, PHOX2B, PIK3R1, CYCS, FBN1, TAF1, VEGFA, CNTRL
Column: NIHMS361223-supplement-4.xlsx-Table_S12-Unnamed_3

Paper: PMC3320027 (part 2 of 2)
